Paper: PMC4733942
Source: Rummagene, which extracts columns of genes from supplementary tables. Genes are given as human symbols even where the study used another organism, and not in the table's order.

Column: idmr-47-252.nxml--Target
Caption: clinical initiatives (Beumer et al., 2008; Guo et al., 2010; Zhao et al., 2012) (**Table 1**)  Novel substances targeting the methylation machinery currently being evaluated in clinical trialsaDNMTBromodomainIDH1IDH2UHRF1EZH2DOT1LLSD1
Genes (7): EZH2, UHRF1, IDH1, DOT1L, IDH2, DNMT1, KDM1A
